Paper: PMC12070641
Source: Rummagene, which extracts columns of genes from supplementary tables. Genes are given as human symbols even where the study used another organism, and not in the table's order.

Column: 12863_2025_Article_1326.nxml-Table_3-Gene
Genes (9): MT-ATP6 MT-ATP8 MT-CO2 MT-CO3 MT-ND1 MT-ND3 MT-ND4 MT-ND5 MT-ND6

Column: 12863_2025_1326_MOESM1_ESM.xlsx-Table_S5-Unnamed_1; 12863_2025_1326_MOESM1_ESM.xlsx-Table_S6-Unnamed_1
Genes (13): MT-ATP6 MT-ATP8 MT-CO1 MT-CO2 MT-CO3 MT-CYB MT-ND1 MT-ND2 MT-ND3 MT-ND4 MT-ND4L MT-ND5 MT-ND6
